Paper: PMC13416711
Gene lists read by software from the paper's tables and supplementary files (Rummagene). Names were converted to human gene symbols, whatever the organism studied; row order is not kept.

Column: cir-154-789-s001.pdf-1-S15
Genes (5): RPS16 RPS17 RPS18 RPS19 RPS20
